Gene lists read by software from the paper's tables and supplementary files (Rummagene). Names were converted to human gene symbols, whatever the organism studied; row order is not kept.

Genes (7): FTH1, FTL, GAPDH, HAMP, IREB2, SLC40A1, TFRC
Column: 12931_2023_2466_MOESM1_ESM.doc-0-Gene
Caption: RT Reagent Kit (TaKaRa, Japan). Reactions were carried out in a total volume of **1**  Additional file 1: Table S1. Primer sequence for qRT-PCR analysis. Table S2. Characteristics of the preschoolers with recurrent wheezing. Table S3. The estimated coefficients of nine potential predictors for persistent wheezing selected by least absolute shrinkage and selection operatorregression

Paper: PMC10290382
